Paper: PMC5706558
Gene lists read by software from the paper's tables and supplementary files (Rummagene). Names were converted to human gene symbols, whatever the organism studied; row order is not kept.

Column: v1.xml-Table_1-Gene_symbol
Genes (16): ARF3 CEACAM5 DEFA4 DHRS2 DPEP1 EFEMP1 ERBB2 FKBP10 HNRNPA1 HSPA2 KRT81 SYNM TKTL1 TUBB2B TUBB8 VCAN

Column: v1.xml-Table_2-gene_symbol
Genes (20): ACOT8 BRCA1 EGFR ERBB2 ERBB3 ERBIN GRB2 GRB7 JAK1 KRAS MYC PIK3R1 PIK3R2 PIK3R3 PPP1R1B RB1 SRC STAT1 TOP2A TP53
